Paper: PMC12820870
Source: Rummagene, which extracts columns of genes from supplementary tables. Genes are given as human symbols even where the study used another organism, and not in the table's order.

Column: bmjsem-12-1-s001.docx-16-WL; bmjsem-12-1-s001.docx-27-WL
Genes (5): STATH OPN1SW MAPT POMT1 MCEE
